Gene lists read by software from the paper's tables and supplementary files (Rummagene). Names were converted to human gene symbols, whatever the organism studied; row order is not kept.

Genes (813): KLK9, CLCN7, MAP2K1, CPLX1, STON2, LZTS1, LTA4H, OPN5, PAX5, ACHE, CELSR1, CDC6, CTNNBIP1, SPHK1, PLAA, NDUFS4, ACSL5, ARID1A, EPOR, VPS4A, PAX3, PDE4D, IFNA2, SNAPIN, GRIN3A, DPPA3, ADAM19, KSR1, PDCD6IP, PEX13, SPIDR, CTSF, KCNQ5, TGM2, GREM1, MSX2, PDXP, HEMK2, FBN3, KCND2, MFN1, PPP6C, CDC34, HTRA1, MYO3B, IRS2, MLN, CEP63, HACD1, NOCT, CD9, ANO2, ADAMTS15, PIK3R2, HS3ST1, TKTL1, NDEL1, TLX1, ASPH, FABP5, ASAH1, CYP7A1, SF3B2, XIRP1, LPCAT3, SLC2A4, ADAMTS1, STARD5, RHEB, UGCG, BBC3, PANX3, HMBS, HLA-DQA2, CDC42BPA, TPM2, MAPK8, MAP9, SLC13A1, MKNK1, BFSP1, STX6, PCTP, PHC1, TPX2, CIB3, KLHL10, CRH, PVALB, SLC30A10, RGS9BP, HSD17B12, GAST, APBA2, SFRP4, ZIC3, SPDL1, HSP90B1, HSD3B1, APOC1, CPAP, NPHS1, VHL, WWOX, AOC3, LIPE, TCTN2, CCKAR, FLT4, TMEFF1, PLK3, MYO1D, GPAM, SLC4A5, NFKBIA, SNX2, HBG1, COPZ2, TRIM15, WNT4, SLC25A17, MAPK1, TAAR1, PDGFB, CYP11A1, IHH, CYP19A1, HIF1A, KIF2C, CRCP, TAP2, RPS8, USP18, TIMM10, AGXT2, TG, FOXO3, TP53BP1, AGRN, DNAJC6, BIRC3, ADAM12, HPSE2, CYP4F3, SNX1, SLC25A2, NXF2, GRB2, JDP2, CLDN5, SOST, APOBEC3H, UCP1, MED19, CEP192, SCN3A, KDM1A, SMAD6, KCNT1, MCM10, CES1, VPS36, KRT8, CHD6, PPFIA1, ADAMTS14, TOB1, HMOX2, APH1B, TCERG1, MSL2, CHMP4B, PTPN1, JMJD1C, ANAPC16, CTSD, GDF7, EPM2A, EIF4ENIF1, PMS2, FADS1, ODF1, MBP, DFFA, GADD45A, DRD4, LIPC, EPHX2, CCDC39, NCSTN, FSCN3, ANAPC7, POGLUT1, APBA3, NR3C1, COL19A1, ADAM17, CPT1C, PRMT6, SELE, PDGFA, RAD17, TEP1, AGBL3, HMGB2, MIP, CTF1, APOF, ZDHHC2, SLC20A2, EHD3, APCS, BCHE, NOG, MGMT, CDC20, F2RL1, ADIPOR2, DHH, CLIP1, PLS3, LTC4S, LTF, WDFY1, IL7R, PRKAR2A, ADAMTS10, CD47, CTSC, CDSN, UBE2I, BCL2L11, RPL4, BCL2L1, XPC, EVI5, ELOVL5, ANLN, WNT10A, SCARA5, ORAI1, LIMS2, CALY, TLK1, CHRM3, MYH7, PNLIP, CNOT8, TLR6, ACVR2A, COL5A3, TRDN, FECH, LDHB, DUSP1, RELA, IDO2, BAX, CENPC, HAUS3, MRE11, TLX2, ASMT, MAD2L1, PDGFC, EPN2, NOX1, FGF2, PON1, SMARCA1, RPA3, DDX11, VPS54, PEX7, SETD7, MMP11, THBS4, BMS1, RCAN1, RNF8, AQP1, TFPI, FYN, ABCA5, KIF1A, FSHR, STMN1, CS, APOBEC3B, PMS1, PDPN, NEFL, ROCK1, SEMA3A, TLR3, CXXC5, ABCC9, C3, IRS1, SLC34A1, HSPB6, EXOC6, GLRA1, GLI1, PAFAH1B1, F7, IL1R1, MAP1LC3C, F12, GPER1, MBD3, SMARCD3, EIF5A2, POC1B, GNMT, GABARAPL1, KCNE4, GLS2, HDAC3, KRAS, SLC5A2, HTATIP2, NUDT16, SYNE2, EPHA2, PARP3, SDHA, PRODH, COG2, LRRK1, ASIC1, DNM3, ANAPC10, FANCB, CASP8, LIMD1, DNAJB12, RPS6KA5, PROCR, H3C14, SCIN, TET2, PIK3R1, CTSB, ATP6AP2, DDB2, S100A10, SCN10A, WASL, KIFC1, ORC6, KLK5, TIMM17A, GIP, AURKA, PFKFB4, ARHGEF12, CHN2, PTGER4, PPARG, GJA5, DSC2, MAPRE2, IRAK1, HMGA1, PTH1R, PSMD4, ADIPOR1, BCL11B, NPPB, ETV4, ATR, DPYSL4, SERPINH1, MALT1, FOSL1, RIPK2, RAMP1, CEP43, ITGA3, GDF10, HPGD, DDIT4, NOTCH2, SLC30A8, SSTR5, HUS1, GJA4, IGFBP3, PCSK7, STIL, RNF168, NRK, CDYL, DLK1, GHR, SPCS3, CCNT2, TICAM2, GRK1, RFC4, ROBO1, APOD, COL9A1, AVPR1A, STMN2, SNX3, KDM7A, PDGFD, CCN5, COPS5, NEFH, HTR1A, MED27, AKAP5, VCAM1, CEP152, PTCH2, EIF2AK2, PRLR, MED1, HAT1, SDC1, RARB, WASF1, SEMA3D, KCNA4, CORT, ETF1, FABP3, SLC5A8, LIM2, SRR, WIPI1, NECAP1, DUSP5, FBXW7, TARBP1, FLT1, SMOC2, EGLN3, ERLIN2, APOA4, MED18, MAP2K6, RHBDL3, CBX2, NAGS, RMI2, CFH, TNFRSF13B, NRG2, CTSK, THOC3, GTF2H4, CLDN18, FXYD4, QPRT, RDX, ADRB2, SCNN1B, GCK, FIS1, SLC4A10, INHBB, STAT1, MFSD8, STAT6, PIK3CB, ATP7A, DKK4, LRIG1, BRD1, TGFBR1, SALL1, POLH, SGMS1, SLC26A2, GALK2, KCNN3, AGO2, CLDN2, HAUS2, PABPN1, EIF4B, SLC9A3, CBX4, ESR2, PRPF18, MYBPC3, DSG3, SLC6A11, NR4A1, TSHB, SCN4A, HBZ, HSPD1, ARL13B, CDH17, SLC9A5, GDF3, GYS1, LBP, FBN2, MSH6, UNG, RINT1, CCN4, DPH2, CD248, SHH, SUFU, SATB1, MCM7, CCND2, KIF5B, RSPH9, PPARGC1A, RAD51C, STAMBP, IAPP, HBD, CDKN2A, ROBO3, OCLN, ARSG, FYRD1, RNF138, DNAJB11, FZD2, BCAT1, PRMT2, GRIP2, BMF, BRAF, AKT3, INPP4B, PRKDC, DLL3, IRAK2, GJC2, SERPINA5, ERO1B, SOCS2, AAK1, AFDN, DNAAF11, HMGCS1, MYPN, SPAG6, MVD, CERS3, LRP5, PTGER3, ERBB3, RPS6KB2, GJC1, RFC2, LEP, NOD1, HIF1AN, FANCD2, RND1, SLC1A7, MC2R, SPHK2, FANCF, MPL, POLR2E, SDC4, TOP2A, HP, TCTN1, GJB6, CPOX, VEGFB, CTSV, ENDOV, STX16, XAF1, CTSH, UPF3B, MSTN, STEAP2, RMI1, CEP350, SHANK3, CPT1A, FANCC, SLC2A1, SLC28A2, DNAJB9, TEX14, ZDHHC17, XAB2, AQP10, MCOLN1, SGSM1, CEP250, IDO1, TKTL2, MAP2K5, CD44, ABCC8, NOTCH4, EIF4EBP3, FABP9, VTI1B, ERCC2, ELOVL4, NKD1, BDKRB1, DNMT3A, HDAC9, TP53, LAMTOR2, EPS8, MARVELD2, GNB3, LIMS1, FMR1NB, LAMA2, CHMP4C, CD99, VEZT, CFHR2, PEX5, KANK1, SLC36A1, MMP7, GFAP, CAMK4, EFNA1, AHNAK, GLRA3, KAT2A, HBEGF, ITGA6, RPL38, HIP1R, COPB1, PEX19, FIGN, EIF4G2, PLXNB3, MDM2, WEE1, MSR1, SMARCA2, DAXX, CD55, KDM3B, ZFYVE16, TNC, SMYD1, SERPINE2, RPS21, CTNNB1, KCNN4, PDSS2, EAF2, RAB3IP, HMGB1, TMOD1, USP44, ATG10, DLL4, CYP24A1, ATP7B, CPT1B, EMP1, RAPSN, SYT2, TNNI3, SYNPO, CRELD2, STRAP, SRSF2, ADAMTS7, FOXA2, WWC1, RPS15A, SLN, TERF2, CUL4A, VPS37C, BAG6, VPS13A, MAP1LC3A, MLNR, TRAF5, SCN9A, ABCB8, RECQL5, ABAT, RNMT, MOV10, PRSS56, RHOQ, SCN2A, SYP, PSMC3IP, TNFRSF10B, GSK3A, MMP1, ADAMTS2, POLB, KDM5A, CP, CDC42, CITED2, SEMA6A, KCNC4, NRG1, TENT4B, YBX3, TMPO, FCN3, SFRP2, CTHRC1, GJA3, PIK3C2B, FRS2, AQP5, PCBP2, GNAS, SMC3, PYCR1, TOLLIP, PTCH1, GSPT1, DAB2, KRT5, XYLT1, ITGB4, VPS33B, SOCS3, HCN2, NPPA, MATN3, PPP1R1B, PTGS2, POMC, TPH1, WNT7B, DST, CDKN1A, NOP56, CSF2RA, RAB13, SLC48A1, VPS29, GLRA2, MAP4K4, HDC, OTC, DHX36, CDH5, WDR19, TNFRSF1B, GLYR1, COL11A2, ATP1A4, CNOT6, NAP1L2, FZD10, ACVR1C, CIAPIN1, LEFTY2, EFHD1, BBS1, KCNE1, COPS6, NLE1, AP1G1, SSH1, CD19, MCF2, RAD21, KPNA3, COL14A1, F2, IFT52, SAP30, RAB7B, GINS3, TUBA1A, NCKIPSD, MBD4, SCD, SLC38A3, GADD45B, SMO, HSD3B7, PRAME, KCNA6, IFNA1, APOA1, EIF3A, P2RY1, ATP2B1, CFHR5, SLC26A3, SMC4, ISG15, HGSNAT, OXCT1, SIKE1, FFAR1, CELA3B, GPR39, SPATC1, F8
Column: ACEL-22-e13799-s001.xlsx-Sheet1-Gene
Caption: al., 2015. As a result, we identified 818 genes across 25 top‐level processes (Figure **S1**)  Table S1  Click here for additional data file

Paper: PMC10186600
